Paper: PMC12820718
Gene lists read by software from the paper's tables and supplementary files (Rummagene). Names were converted to human gene symbols, whatever the organism studied; row order is not kept.

Column: CAM4-15-e71534-s002.docx-0-ABCB1
Genes (24): KDR GRM3 NUTM1 BAX CDKN2A PPP2R1A SRSF2 MAP2K2 CXCR4 RAC3 NCOR1 DICER1 ERBB3 TMEM127 ASCL4 FANCA MLLT1 SKP2 PIK3C3 FLCN IFNE TYMS RNF43 CBL

Column: CAM4-15-e71534-s002.docx-0-ABCC2
Genes (24): MAP2K4 GRM8 PIK3CA NF1 PAK3 CBLB IFNG BCL2 CDKN2B RAD50 CYLD ASXL1 SRY ERBB4 TMPRSS2 MLLT3 PRDM1 ROS1 DLL3 U2AF1 FLT1 KEAP1 FANCC SLC34A2

Column: CAM4-15-e71534-s002.docx-0-ADH1B
Genes (24): FANCD2 CYP19A1 PIK3CD AFDN KIF1B ERCC1 UGT1A1 RAD51 GSTM1 STAG2 CDKN2C RPTOR TNFAIP3 SLC3A2 MAP3K1 NF2 BCL2L11 PREX2 FLT3 PALB2 ATF1 IFNGR1 DNMT3A CCND1

Column: CAM4-15-e71534-s002.docx-0-AIP
Genes (24): ATIC IFNGR2 KIT GSTM4 MPL MAP3K4 RRM1 FLT4 FANCE CEBPA ERCC2 TNFRSF11A PALLD SMAD2 VAMP2 DOT1L STAT3 CCNE1 BCR CYP2A13 NFE2L2 PRF1 RAD51B PIK3R1

Column: CAM4-15-e71534-s002.docx-0-AKT1
Genes (24): SMAD3 DPYD RUNX1 PRKACA VEGFA RAD51C FANCF MAX IGF1R MRE11 CYP2A6 BIRC3 PIK3R2 STK11 CEP57 ERCC3 FOXA1 PRKN NFKBIA CD274 GSTP1 TNFRSF14 ATM KITLG

Column: CAM4-15-e71534-s002.docx-0-AKT2
Genes (24): ERCC4 MCL1 IGF2 CD74 STMN1 FOXL2 CHD4 KLLN MSH2 FANCG PRKAR1A DTL ATR TNFRSF19 NKX2-1 PARP1 CYP2A7 RUNX1T1 VHL BLM RAD51D PKHD1 GSTT1 SMAD4

Column: CAM4-15-e71534-s002.docx-0-AKT3
Genes (24): MDM2 FANCI WAS HDAC2 RAD54L CHD8 CYP2B6 ERCC5 SBDS BMPR1A CDA MSH6 TNFSF11 IKBKE PRKCI SMAD7 ATRX PLAG1 FOXP1 KMT2A SUFU PARP2 DUSP2 NOTCH1

Column: CAM4-15-e71534-s002.docx-0-ALDH2
Genes (24): SDC4 TACC3 MTHFR ESR1 CHEK1 BRAF NOTCH2 CCN6 PAX5 MDM4 SMARCA4 FRG1 PRKDC FANCL KMT2B EGFR AURKA CYP2C19 CDC73 PLCB4 HDAC9 IKZF1 RAF1 TOP1

Column: CAM4-15-e71534-s002.docx-0-ALK
Genes (24): EIF1AX TAP1 KMT2C TOP2A CHEK2 FANCM MECOM CYP2C9 MTOR IL7R AURKB SDHA PBRM1 RARA GATA1 PLK1 CDH1 PRSS1 NOTCH3 BRCA1 ETV1 HGF WRN SMARCB1

Column: CAM4-15-e71534-s002.docx-0-AMER1
Genes (24): TP53 SMO FAT1 CDK10 GATA2 ETV4 KMT2D MUTYH SDHB RARG PDCD1 CREBBP INPP4B NPM1 CYP2D6 PRSS3 TAP2 AXIN2 BRCA2 EP300 WT1 PMS1 MED12 HLA-A

Column: CAM4-15-e71534-s002.docx-0-APC
Genes (24): RASGEF1A KRAS AXL FBXW7 XPA IRF2 GATA3 PMS2 BRD4 SOCS1 MEF2B PDCD1LG2 MYC PTCH1 NQO1 HNF1A CYP3A4 ETV5 CRKL TEK CDK12 EPAS1 TP63 SDHC

Column: CAM4-15-e71534-s002.docx-0-AR
Genes (24): XPC TEKT4 HNF1B NRAS BRIP1 PDE11A SOS1 GATA4 JAK1 FGF19 B2M POLD1 PTEN TPMT MYCL EPCAM CSF1R CDK4 LHCGR MEN1 CYP3A5 ETV6 SDHD RB1

Column: CAM4-15-e71534-s002.docx-0-ARAF
Genes (23): NRG1 FGFR1 LMO1 TSC1 RECQL4 PTK2 PDGFRA CTCF XRCC1 JAK2 HRAS SOX2 BTG2 POLD3 GATA6 MET EPHA2 EWSR1 CDK6 BAD MYCN SEPTIN9 CYSLTR2

Column: CAM4-15-e71534-s002.docx-0-ARID1A
Genes (24): EXT1 JAK3 SPOP PDGFRB XRCC2 MGMT BTK TERT MYD88 ADGRB3 GNA11 FGFR2 PTPN11 CTLA4 LRP1B CDK8 RELN SETBP1 POLE TSC2 IDH1 DAXX EPHA3 NSD1

Column: CAM4-15-e71534-s002.docx-0-ARID1B
Genes (24): MITF NTRK1 BAK1 RET TSHR MYH9 CDKN1A BUB1B SPRED1 IDH2 EXT2 DDR2 CTNNB1 EPHA5 TET2 FGFR3 SETD2 PTPN13 LYN YAP1 POLH GNAQ JARID2 PDK1

Column: CAM4-15-e71534-s002.docx-0-ARID2
Genes (24): QKI ERBB2 TTF1 PGR JUN IFNA6 CUL3 POT1 EZH2 SPRY4 GNAS TGFBR2 ZNF217 NTRK2 SF3B1 LZTR1 EMSY DENND1A FGFR4 BAP1 MLH1 NAT1 RHOA CDKN1B

Column: CAM4-15-e71534-s002.docx-0-ARID5B
Genes (24): NBN IFNB1 MLH3 KDM5A ZNF703 SGK1 FH ERBIN THADA SRC EZR RICTOR PPARD CASP8 CUX1 PHOX2B CDKN1C NTRK3 MAP2K1 BARD1 GRIN2A RAC1 TUBB3 DHFR
